Paper: PMC3012117
Gene lists read by software from the paper's tables and supplementary files (Rummagene). Names were converted to human gene symbols, whatever the organism studied; row order is not kept.

Column: pone.0015793.s007.xls-Microarray-Unnamed_1
Caption: regulated positively more than 1.5 fold by FLCN knockdown and negatively by TFE3 knockdown (**Table S2**)  The list of genes induced by FLCN siRNAs and reduced by TFE3 siRNAs. (XLS)  Click here for additional data file
Genes (83): ABCA5, ABCA8, ABI3BP, ACP5, AGGF1, AMDHD2, ANK2, ANXA9, APOE, ARHGAP12, ARMCX1, ASAH1, ATP6V1G1, BEX2, BNC2, CAPN3, CCDC125, CDKL2, CERT1, CHN2, CIMAP3, COXFA4L3, CPEB1, CPVL, CRYM, CTH, CTSD, DOCK4, DTNA, ENPP5, EPAS1, EPB41, ESRRG, FBXO32, FNIP2, GK5, GLMP, GM2A, GPNMB, GPR137B, HEXA, HRK, HSD17B14, IL17RD, LACC1, LYSET, MAP9, MEGF10, MLPH, MVP, MYLK3, MYO6, NEU1, NLRX1, OLFML3, PARP11, PEX11A, PLA1A, PLA2G4A, POLR1B, PPM1H, PRKD2, RBAK, RNLS, SAT2, SELENOP, SLC11A2, SLC38A6, STEAP1, STK33, SULT1C2, SWT1, TMEM255A, VAT1, WASL, WDFY1, WDR19, WDR41, ZFTRAF1, ZNF396, ZNF569, ZNF624, ZNF846

Column: pone.0015793.s008.xls-Sheet1-Table_S3_The_list_of_TFE3_regulated_genes_with_MiTF_TFE_binding_sequence_in_their_promoters
Caption: found 48 genes that have one or more MiTF/TFE binding site(s) in their promoters (**Table S3**)  The list of TFE3 regulated genes with MiTF/TFE binding sequence in their promoters. (XLS)  Click here for additional data file
Genes (47): ACP5, AGGF1, AMDHD2, ANK2, ANXA9, ARHGAP12, ASAH1, CAPN3, CCDC125, CERT1, CHN2, CIMAP3, CPEB1, CPVL, CTH, DTNA, EPAS1, EPB41, ESRRG, FBXO32, FNIP2, GK5, GLMP, GPNMB, GPR137B, HRK, IL17RD, MAP9, MEGF10, MLPH, MVP, MYLK3, MYO6, PARP11, PEX11A, POLR1B, PPM1H, RNLS, SLC38A6, STK33, SULT1C2, TMEM255A, WASL, WDR19, WDR41, ZNF396, ZNF569
